Paper: PMC7582694
Gene lists read by software from the paper's tables and supplementary files (Rummagene). Names were converted to human gene symbols, whatever the organism studied; row order is not kept.

Column: ijms-21-07120.nxml--Gene_Name_5p
Caption: identified and retained in further validation analyses. The selected fusion genes are reported in **Table 1**  List of putative fusion genes selected by EricScript (white rows) and ChimeraScan (grey rows) tools, with the name of the partner genes, the estimated breakpoints, the type of fusions (e.g., Inter-chromosomal, Read Through) and a reliability score. + = sense or coding strand; - = antisense or not coding strandSTAT3ERN2SUGT1SUZ12MSH3PLBD1MOB4CCAR2HSD11B2MARCKSL1TNS4MIEN1
Genes (12): PDLIM2, GUCY2C, ARSA, MRPS31, HDAC1, HPSE2, RNF123, ADGRL1, ERBB2, EIF5AL1, PLK1, HSPE1

Column: ijms-21-07120.nxml--Gene_Name_3p
Genes (12): MARCKSL1, CCAR2, PLBD1, SUGT1, SUZ12, STAT3, ERN2, MOB4, MIEN1, MSH3, HSD11B2, TNS4
